Paper: PMC12192781
Gene lists read by software from the paper's tables and supplementary files (Rummagene). Names were converted to human gene symbols, whatever the organism studied; row order is not kept.

Column: ijms-26-05519.nxml-Table_1-Gene
Genes (25): EPYC RPL32 SFRP2 RPS29 MAGEL2 LYPD6B GRAMD2A FGFR4 CLEC3A KANSL2 FASLG COLGALT2 ART3 CHRDL2 ARMCX1 CNTN2 KCTD4 SNX22 FGF21 GSTM5 ZNF648 RPL35A SMPD3 SMIM5 SLC38A3

Column: ijms-26-05519.nxml-Table_1-Protein_Names
Genes (24): GHITM SMPD3 COLGALT2 GSTM5 CHRDL2 FGFR4 RPL32 RPS29 FASLG ARMCX1 GRAMD2A CLEC3A KANSL2 ART3 SFRP2 FGF21 RPL35A EPYC SNX22 LYPD6B KCTD4 ZNF648 CNTN2 SLC38A3

Column: ijms-26-05519.nxml-Table_1-Gene_1
Genes (25): ERG NR0B1 C1QTNF3 PCOLCE2 INHBE CNMD MIA ENHO CRYGA GLIS1 MATN3 CLEC3B KRT15 COL27A1 NCMAP EEF1AKMT3 IGSF11 CA12 MGLL ABI3BP ANXA8 POSTN HAPLN1 ACAN RASSF4

Column: ijms-26-05519.nxml-Table_1-Protein_Names_1
Genes (22): PCOLCE2 CA12 ANXA8 COL27A1 NCMAP MGLL GLIS1 C1QTNF3 MIA HAPLN1 MATN3 EEF1AKMT3 KRT15 ERG IGSF11 CHM POSTN ABI3BP NR0B1 INHBE ACAN RASSF4

Column: ijms-26-05519.nxml-Table_2-Gene
Genes (21): PPARA SLC16A1 PTGER2 RXRB RARG PTGES2 ADORA3 MAPK14 MDM2 MAPK1 CYP26B1 RARB LTB4R PTPN1 RORA PTGER4 PTGDR2 AGTR2 RBP4 PPARG CCR9

Column: ijms-26-05519.nxml-Table_2-Protein_Names
Genes (17): MAPK1 ADORA3 PTGER2 PTGES2 RORA PPARA CCR9 PTGDR2 PTPN1 PPARG RARB LTB4R RBP4 MDM2 PTGER4 RXRB RARG

Column: ijms-26-05519.nxml-Table_2-Gene_1
Genes (21): PTGS1 ESR1 NCSTN AGTR1 ESR2 ACE CA2 PTGS2 STS PLA2G4A DRD2 HMGCR PTGER3 FFAR4 PTGIR CMA1 HNF4A EDNRA PGR TP53 CCR2

Column: ijms-26-05519.nxml-Table_2-Protein_Names_1
Genes (13): CCR2 PTGS2 NCSTN EDNRA AGTR1 PGR CA2 FFAR4 CMA1 HMGCR ACE STS DRD2
